Source: Rummagene, which extracts columns of genes from supplementary tables. Genes are given as human symbols even where the study used another organism, and not in the table's order.

Genes (87): ACKR3 ACOT13 ACTR3 AKR1B1 ANXA1 APOL2 AQP9 ATP6V0E1 BACH1 BASP1 BATF BIRC3 BSCL2 CALR CAP2 CCL1 CCL22 CCPG1 CD36 CDKN2B CLIC1 COLGALT1 CORO1A COX5B CRABP2 CRIP1 CSF1R CXCL12 CXCR4 DBI DHRS9 DPP7 DUSP4 ERG28 FADS1 FADS2 FASN GDF15 GLRX GPX4 H3-3A HEBP1 HMOX1 HNRNPM HPCAL1 ID2 IFITM1 IGFLR1 IL32 IRAG2 KRR1 LDLR LGALS3BP LPL MGLL MORF4L1 MRPS2 MYB PLAUR PLEK PLIN2 PLPP3 PSIP1 RAP2B RGCC RNF19B RRAGD S100A6 SAT1 SCD SH2D1A SLC48A1 SMARCA4 SMPDL3A SNF8 SQLE SQSTM1 TALDO1 TMEM97 TNFRSF21 TPT1 TXN UCHL1 VAT1 ZBED2 ZNF706 ZPR1
Column: 41598_2018_28790_MOESM2_ESM.xls-SupplData_Sheet1-Domschke_et_al_Systematic_RNA-interference_in_primary_human_monocyte-derived_macrophages_identifies_regulators_of_foam_cell_formation
Caption: Supplementary Datasheets

Paper: PMC6043567
